Gene lists read by software from the paper's tables and supplementary files (Rummagene). Names were converted to human gene symbols, whatever the organism studied; row order is not kept.

Genes (30): TPGS1, CT45A6, UGT1A6, GAGE6, EVI5L, ARHGAP4, BPIFB4, PRAMEF1, SERPINA2, ADGRB1, KRT1, AWAT1, WFDC10A, CLK4, DLK1, KRTAP3-2, PSG6, KLK9, PAEP, PRICKLE3, LCE3A, KRT37, KRTAP4-6, DAPK3, KRTAP12-1, CHTF18, OLFM1, SACK1H, ABCD1, TPM4
Column: pone.0173723.s006.xlsx-G_CD34_AML_B-Unnamed_33
Caption: **S5 Table**  dLOCKs.This file contains ten tables labeled A–J.(XLSX)  Click here for additional data file

Genes (27): DUSP9, MRPL45, COL5A1, CD209, GAGE12J, KRT4, PSG7, MATK, KRTAP9-4, WDR45, WFDC2, GLT6D1, SRPK3, LCE3B, KRTAP12-3, AWAT2, GSC, KRT36, BSG, RPL10, KIR2DL3, SPRR2B, TPSD1, UGT1A7, PRAMEF2, IQANK1, SPACA5B
Column: pone.0173723.s006.xlsx-G_CD34_AML_B-Unnamed_36
Caption: **S5 Table**  dLOCKs.This file contains ten tables labeled A–J.(XLSX)  Click here for additional data file

Genes (15): KRTAP9-2, KRT15, AADACL4, MAGEA1, KIR2DL1, KRTAP12-2, PIERCE1, ZNF286A, CCDC120, LCE3C, UGT1A1, CYP4F2, STXBP2, GAGE12B, SERPINA3
Column: pone.0173723.s006.xlsx-G_CD34_AML_B-Unnamed_39
Caption: **S5 Table**  dLOCKs.This file contains ten tables labeled A–J.(XLSX)  Click here for additional data file

Genes (16): PNPLA6, VPS13D, GAGE12C, PRAF2, UGT1A3, KRT13, WFDC6, LCE1D, DNASE1L1, ATP2B3, NAPSA, PSG5, TPSB2, KIR2DL4, TBC1D26, SLC38A5
Column: pone.0173723.s006.xlsx-G_CD34_AML_B-Unnamed_42
Caption: **S5 Table**  dLOCKs.This file contains ten tables labeled A–J.(XLSX)  Click here for additional data file

Genes (11): KCNC3, EBP, KRTAP12-4, TFE3, PSG2, KPLCE, FLNA, PRAMEF11, KRT19, GAGE12D, PET100
Column: pone.0173723.s006.xlsx-G_CD34_AML_B-Unnamed_45
Caption: **S5 Table**  dLOCKs.This file contains ten tables labeled A–J.(XLSX)  Click here for additional data file

Genes (9): LCE6A, GDI1, GAGE12E, SSX4B, GATA1, KIR3DL1, PSG3, AADACL3, KRTAP10-9
Column: pone.0173723.s006.xlsx-G_CD34_AML_B-Unnamed_48
Caption: **S5 Table**  dLOCKs.This file contains ten tables labeled A–J.(XLSX)  Click here for additional data file

Genes (9): TBC1D25, KRT33B, KIR3DL2, KRTAP10-8, GAGE12F, XAB2, KCND1, KPRP, FAM3A
Column: pone.0173723.s006.xlsx-G_CD34_AML_B-Unnamed_51
Caption: **S5 Table**  dLOCKs.This file contains ten tables labeled A–J.(XLSX)  Click here for additional data file

Genes (8): PORCN, PSG1, KRTAP29-1, LCE1F, KIR3DL3, CCDC22, KRTAP10-7, GAGE12G
Column: pone.0173723.s006.xlsx-G_CD34_AML_B-Unnamed_54
Caption: **S5 Table**  dLOCKs.This file contains ten tables labeled A–J.(XLSX)  Click here for additional data file

Genes (584): WDPCP, RNGTT, PDE4B, CNTN6, ATP6V0D2, TASP1, MACROD2, SNTG1, FPGT-TNNI3K, ZNF608, RSPO2, SPIN2A, AGMO, LUZP2, RAB28, PAWR, CAMK2D, ZCWPW2, AKR1C4, LRRN1, SOX2, CDH10, PTER, DNAH14, NEXMIF, SSBP2, SLCO5A1, NUDT10, THSD7B, ZNF735, TAFA2, PABPC1L2A, GPC5, CRADD, LRRC3B, CDH18, PLCL1, HDGFL1, PRMT6, CWF19L2, DTNA, NTNG1, CTXN3, AASDH, POM121L2, OPRM1, LIMCH1, TMEM232, CHCHD2, FNBP1L, ISX, PUM3, GLUD2, TBX22, PPP1R2C, KIF13A, MSI2, KIF2B, KDR, PEX5L, RARB, FUT9, NECAB1, GBP2, SLC13A1, LMO7, IFNAR1, MMP16, CCDC39, NRG3, ANAPC10, ROBO2, DCLK2, ADAMTS19, SSTR1, POSTN, LMNTD1, ZNF729, PACRGL, NETO1, COL24A1, CNTNAP2, UNC13C, STAC, SGCE, ITGA2, CNTN3, CYP2C9, MAGI3, SPOCK3, OR5M8, ADGRL2, ZC3H12B, CNBD1, GORAB, FSIP2, PTH, NEGR1, CDK14, LYPD6B, GFOD1, FAM13A, ID4, GRIK1, PLCB1, DOCK4, KCNIP4, CFAP47, NAT8, FAM110C, SLCO1B3, KCNJ8, PTPRD, CFAP20DC, DLG2, DBX2, ADAM22, SGPP2, VCX3A, PKIA, F8A2, ADGRV1, GEM, SPMIP2, AR, FRG1, ZNF804B, CPQ, STK32B, PID1, TDRD3, CXorf51B, NKAIN2, LRIG3, TAS2R40, DMD, PPP4R3C, FBN2, CCDC7, MAGEA10, SLCO1B1, SEMA6D, TRHDE, NPFFR2, CHRM2, PHLDB2, CDH6, PREX2, CHD9, PRRX1, IPCEF1, GRIA1, CCSER1, RNF180, MORC1, MAGEC1, ZNF721, OR6F1, TAC1, STK3, NRG1, IL1RAPL2, DMAC1, TMEM74, CRISP2, BMP4, CTTNBP2, EFNA5, GABRG2, COX7B2, SPATA16, EPHA6, NR3C2, ASXL3, CYP39A1, LEF1, MSC, TUSC1, KCTD16, SH3BGRL2, OR5L1, BMPR1B, LRRC17, ZNF730, PRKG1, CD96, HIVEP2, NPNT, IMMP2L, CNMD, CHRM3, ZNF474, PABPC5, NRCAM, UNC5C, SNAP91, SLC44A5, CA10, HMGN5, LTA4H, ERBB4, ZNF91, ADGRL3, MAGED1, PLS3, FOXA1, NUP35, RYR2, TMEM108, METTL8, OPRK1, TMEM200C, TNFRSF21, SPAG16, DHRSX, FHIT, EXT1, PRKCH, GRIA3, OR14C36, SYNE1, TMEM200A, ADAM32, CTNNA3, EFNB2, ZNF383, TNIK, CDC20B, ABCB1, TENM2, GYPE, CIMIP6, JAM3, PLXDC2, COL25A1, ST6GALNAC3, GJA1, NKAIN3, ABI3BP, RND3, CATSPERT, NLGN1, PKP2, DDIT4L, PPP3CA, GPHN, RABGAP1L, GRIA4, ROBO1, SLC10A2, POC5, KCTD8, MBOAT2, BCAS3, ADGRA3, EHBP1, FTMT, RIPOR2, MALRD1, CAPZA3, ZNF704, HAS2, NXPH1, DPY19L2, PLCB4, BICD1, DPP10, FLRT2, BEND4, AASS, CCDC150, GPR158, ZIC3, GBA3, GRM8, CNGB3, CDH9, UBE2NL, DROSHA, JAKMIP2, SNX7, NAALADL2, SLC27A6, EPHA4, BBS9, SHTN1, OXR1, GALNTL6, LINGO2, P2RY10, TMEM178A, IL1RAPL1, DOK6, LRP1B, GUCY1A2, RGS22, GULP1, SOX5, MED30, FREM1, MSR1, CDH12, MPPED2, THRB, PTN, PLXNC1, SYT1, BACH2, ETV1, OXGR1, GADL1, TMEM212, GRM1, ST18, AGBL4, RERGL, ZNF573, SCAND3, TIAM1, WARS2, OPHN1, AAK1, PDZRN4, NUBPL, CDH8, HTR1A, TMEM114, OR4C46, C21orf91, ATP13A1, NEDD4, ONECUT1, TMEM156, ELAVL4, PXDNL, EPM2A, ENOX1, TENM1, FAM110B, LPP, ANOS1, C1orf162, EDA, TRNT1, LHFPL6, IMPG2, GPR149, ZRANB3, NRK, HCN1, CSTF2T, GLYATL2, MAGEE1, GABRA2, CHSY3, GRM3, WDR72, FAM47B, ZNF25, ZDHHC15, IL15, PPDPFL, HLF, PRKD1, OR4C6, RAD51B, COBL, FSCB, SLITRK2, GYPB, RETNLB, KIAA1328, BCL11A, CHODL, FOLH1, TAFA4, IMPG1, BCHE, LRRTM1, PTH2R, EDIL3, ZNF521, AGTR2, DNAJC5B, SCFD2, IZUMO3, ANKRD31, KIT, ZNF254, E2F7, ERG, MECOM, ZNF479, PDHA2, TRIM24, TMTC1, MMAA, PLCXD3, FZD8, OR5B3, INSL4, ARGLU1, HS3ST1, PRDM9, ZNF382, XIRP2, ARAP2, COG6, TCF4, C11orf87, ARID1B, XPR1, SPATA31D3, GALNT13, ZNF257, NPBWR1, PIK3C2G, COL12A1, ETNPPL, CDH2, PDE10A, C6orf118, STPG2, LAMA1, TRIO, TPK1, NPR3, NELL2, RFPL4B, ZNF268, LGR5, DNM3, PROS1, ZNF239, EDA2R, ZNF780B, PARD3B, ZNF92, KHDRBS2, CARMIL1, HSD17B13, OR4C12, KCNH8, DLGAP1, TRPS1, CALN1, ZNF527, PLCZ1, SHISA9, TRHR, LRP2BP, KLF8, RNASEH1, SLC4A4, AMER1, MAGEB18, ZNF804A, PPP1R9A, MEI4, GABRG1, TMEM47, UGT2B17, TBX18, RAB3C, POF1B, UBE3D, BMS1, ZFPM2, MAGI2, NOX3, CTDSPL, KLF12, SGCG, GATA3, NDST3, CHD6, AUTS2, C14orf39, ADAMTS5, NPAS3, FAAH2, RUNX1T1, SCRN1, ACYP2, CDH11, ATRX, TNFRSF11B, ATP1B1, ZSWIM2, ZNF124, ARMC3, EPB41L2, ZNF708, ASB3, ACVR2A, RGS6, ADAM29, KLHL1, EXOC6B, DIAPH3, AKAP6, CADM2, OR8H1, MAML3, CHL1, CTNNB1, ZNF678, SPANXN4, CNTN1, UGT8, NBEA, EPHA3, LRRTM4, LRRC4C, NID2, ADAM18, DKK2, EIF4E, SULT1C3, TOX, PGR, VPS13B, EMCN, KCNH5, TEK, ZNF732, CROT, APP, DPY19L1, SGCZ, HTR1E, TUSC3, VAV3, GRXCR1, MGAT4C, MCTP1, TACR3, SPANXN1, ZNF718, AKAP7, SLITRK1, KIF21A, RNF150, INPP4B, TMEM117, H4C7, ITGA9, KHDRBS3, SERTM1, TTC14, CCDC85A, CCDC54, ZNF700, SLC39A8, CNTN5, KRABD5, SLC25A26, PDE11A, GC, CNTNAP4, ADAMTS3, IL12RB2, CCDC81, CRPPA, ST6GALNAC5, BICC1, SMIM17, SUGCT, DACH2, C1orf21, SPHKAP, PCDH11X, EYS, OOSP1, GPC6, RBMS1, PCDH7, RALYL, B3GALNT1, NOL4, ABCA6, CNTNAP5, SAMD5, MTNR1A
Column: pone.0173723.s006.xlsx-H_AML_B_CD34-Gene
Caption: **S5 Table**  dLOCKs.This file contains ten tables labeled A–J.(XLSX)  Click here for additional data file

Genes (251): TSPAN5, EYS, RFC3, PLGRKT, ARHGAP44, PRRX1, PACRG, OR2M7, C8orf34, NWD2, AHSP, ZNF737, WIF1, RLIM, PCDH8, PIK3C2G, PRL, EDNRB, SLCO1C1, OR5F1, AKR1C8, FHIT, FRG2, ADGRA3, EXT1, NPSR1, ARL15, CADPS2, C6, TRIM55, DCC, STXBP5L, OR4A5, NFATC2, PHOX2B, CDH17, NCKAP5, GREM2, MAN2A1, MAGED4, ZNF141, NLGN4X, YIPF7, ELK3, ZNF608, SH3YL1, CLRN1, RBFOX1, LPP, OR4C13, FAM3D, AGBL4, MAGEB6, NAALADL2, AUTS2, TPRKB, CYP2C8, DAOA, MACROD2, THRB, C4orf51, GPX6, PIGK, ABCC9, PBX1, MROH9, ZNF675, DNER, AGPAT4, FBXL13, CLEC14A, OR2L13, ZNF607, ADH6, GPC5, RBM24, MTSS1, TRAT1, CSRP2, NUPR2, CLNK, RHOJ, OR1C1, GABRG3, H4C6, FIBIN, SHISA3, BANK1, ZNRF3, ATP6V1H, ADAM9, OR4C45, RRAGB, PCDH9, THBS1, CNTNAP2, GSTCD, ZNF583, IPCEF1, KLF5, ZNF736, CEP41, DCAF4L2, ZNF891, GIMAP8, ADGRL2, CNTN6, MAN2B1, PLCXD2, CTNNA2, ZIC4, SEMA5A, ZNF676, RAB3GAP1, PPFIBP1, ZNF248, PARD3, ZNF208, DDX10, ABCB4, MAP3K7CL, LRRC30, SAMD12, OR5M9, CASK, PDE10A, ANKRD30A, VWC2L, ADCYAP1, TAS2R16, SDHAF3, CNKSR3, NBAS, KL, MAGEC3, FAAH2, PLXDC2, CDKAL1, BICC1, ZNF253, ARHGAP10, SLITRK2, MLLT3, GNG2, ULK4, IL23R, CXorf51A, KCNIP4, PRSS16, CCDC148, ZNF345, INPP4B, ZNF485, CFAP47, NUDT16, PCDH19, ALLC, JAKMIP1, ZFP14, MINAR2, PLCZ1, UMAD1, LAMA4, SULF1, CLDN17, PCDH7, PEG10, NLGN1, SULT1C2, NALF1, TAFA1, ZNF165, SPAG16, DPT, DMRTC1B, RAB38, AKR1D1, TRPC6, DDX53, PLCB4, OR5L2, TMIGD3, PREX2, FAM171B, ZNF595, ZNF875, SPATA31D1, ZNF385D, ZNF43, WDR72, WWP1, DMRT2, DAW1, ADAMTS1, OR5T1, ME3, CLIC2, TMEM237, HTR1B, GPR75-ASB3, AKR1C1, CDH6, CTNNA3, STXBP4, VCX3B, GRM7, ARHGEF3, GBP7, PRKG2, MAPK10, RNF180, DGKI, IL1RAPL2, LAS1L, CHODL, TBX15, ZNF718, IL5RA, SNX25, OR5B2, DNAH5, USP46, GPC6, TNNI3K, DUSP10, FOXO1, IFNGR2, FAM149A, ZNF184, PRIM2, CELF4, HECW2, KRTAP8-1, ASB12, GCSAML, RYR2, COX7B, LRIG1, CRACD, ZNF837, DPP10, ZNF546, TMEM117, PRKG1, SLC25A24, ISL1, CEP128, PDE6B, POGK, ZBED2, SLC26A7
Column: pone.0173723.s006.xlsx-H_AML_B_CD34-Gene_1
Caption: **S5 Table**  dLOCKs.This file contains ten tables labeled A–J.(XLSX)  Click here for additional data file

Genes (113): SMCO2, EZHIP, HSD17B11, RASL11B, CRH, BMPER, HS3ST1, VSTM2A, OR5AP2, EVC, ZNF234, ADH4, ZNF37A, OR5D18, NAP1L2, MAGEB5, KCNJ15, RAB39B, ABCA9, GBP4, FAM185A, MRPS28, INHBA, ADORA3, NRSN1, STMND1, SPANXB1, CNTNAP2, ZNF716, OLFM4, MAGEE2, ZNF681, ZNF98, OR2C3, ERICH3, TMEM161B, ZNF486, FILIP1L, ZIC1, OR5T3, SACS, SOX5, NEBL, ST6GALNAC3, OR10AG1, OR5B17, UCN3, GPX5, ITGAV, HERC2, RLN1, CBLN4, ZNF827, ABCC4, RAP1GDS1, ZNF10, CYYR1, ZNF670, MAGEC2, CLDN8, PUDP, ZNF738, CHRM2, AKR1C2, KLKB1, ALMS1, ZNF679, DIO2, OR2B6, AGBL4, GZMA, CYP2C19, ATP23, H4C5, KCNIP4, LARGE1, NEK11, LRATD2, ZNF582, GLYATL1, OR11L1, DCDC2C, OR2T6, PACRG, GIMAP4, PSMC4, OR4A16, ZNF728, ASCL1, COX6C, EPB41L3, ELAVL2, PTCHD1, ZC4H2, ST6GAL2, CTNND2, BBOX1, PRRG3, GALNT17, ZP4, MAGT1, ZNF529, ZNF491, ZNF714, TRIM64C, VAX1, SLC7A13, ZNF569, ZNF487, ELAC2, DZIP3, HOXC11, POM121L12
Column: pone.0173723.s006.xlsx-H_AML_B_CD34-Gene_2
Caption: **S5 Table**  dLOCKs.This file contains ten tables labeled A–J.(XLSX)  Click here for additional data file

Genes (67): L3MBTL4, OR4A15, ZNF626, ZNF32, MTMR8, ZNF33A, ZNF233, AKAIN1, WDR87, SUGCT, ZNF727, RGS7, SEMA6A, TOX3, CNTN4, TBCK, TYW1B, MC3R, LOC100533997, HEY1, CMSS1, AKR1C3, CAP2, OR2T12, RGPD4, GIMAP6, A1BG, MSX1, ZNF572, ATP5ME, NTMT2, OR4S1, FEZF1, ZNF490, ZNF585A, PRKN, ZNF208, OR5T2, TUBAL3, ZNF273, TNNI3K, ESM1, CYP2C18, MEST, VCX2, OR5D13, H4C4, PI15, RPSA2, DPPA2, TRIM58, CDX4, GUCA1C, ZNF682, OR2M5, RLN2, OR5B12, KRTAP7-1, HS6ST3, ZSCAN23, SULT1C4, EVC2, HOXC10, OR5AS1, F8A1, LRATD1, PAH
Column: pone.0173723.s006.xlsx-H_AML_B_CD34-Gene_3
Caption: **S5 Table**  dLOCKs.This file contains ten tables labeled A–J.(XLSX)  Click here for additional data file

Genes (43): OR2T5, FMN2, ARHGAP28, SOX11, TRIM51, CRMP1, ZNF222, F8A3, SPATA18, AKR1C3, ZNF570, ZNF391, ZNF99, ZNF680, PIGG, ZNF585B, ZNF90, FBXL7, H1-3, OR5M3, GIMAP7, ZNF726, CYP4V2, OR8K1, MAGED4B, ZBTB14, GZMK, OR2L5, ADH1C, PTPRM, ZNF586, ABCA8, HOXC13, OR14A16, ZNF33A, ZNF260, CNGA2, SPANXA1, KRTAP21-1, ZNF85, OR4S2, PTPRJ, STX18
Column: pone.0173723.s006.xlsx-H_AML_B_CD34-Gene_4
Caption: **S5 Table**  dLOCKs.This file contains ten tables labeled A–J.(XLSX)  Click here for additional data file

Genes (39): OR5D14, ZNF709, ZNF571, SPANXA2, ZNF790, KRTAP6-3, C12orf42, DPPA4, OR2T2, DCDC2, ZFP82, GIMAP2, RPS7, TRAPPC2B, ZNF431, HOXC12, OR4P4, DUSP11, OR8K3, ZNF230, MYOCD, SYN3, ZNF33B, OR2L2, ADH1B, ZNF93, ARHGAP28, OCA2, SCFD2, AHCTF1, OR2W3, OR4X2, ZNF493, ZNF138, OR8U3, ZNF492, CMPK2, SEC61G, ZNF724
Column: pone.0173723.s006.xlsx-H_AML_B_CD34-Gene_5
Caption: **S5 Table**  dLOCKs.This file contains ten tables labeled A–J.(XLSX)  Click here for additional data file

Genes (25): KRTAP6-2, OR2L3, MAP2K4, ZNF695, H2AB3, ZNF430, CYTL1, OR2T4, ZNF14, ZNF180, OR5W2, ZNF420, ADH1A, TRIM49B, ZNF418, SPANXC, OR8J1, GABRE, OR5M1, TRIM48, ZNF107, DMRTC1, ZNF878, GABRA5, ZNF345
Column: pone.0173723.s006.xlsx-H_AML_B_CD34-Unnamed_24
Caption: **S5 Table**  dLOCKs.This file contains ten tables labeled A–J.(XLSX)  Click here for additional data file

Genes (22): OR4A47, ZNF669, KRTAP6-1, ZNF497, ZNF568, ZNF101, OR9G9, ZNF850, PABPC1L2B, ZNF625, H2AB2, COLEC11, FATE1, OR2M3, ZNF100, ZNF701, ZNF566, OR4C15, OR2T3, OR5D16, GABRB3, ZFP42
Column: pone.0173723.s006.xlsx-H_AML_B_CD34-Unnamed_27
Caption: **S5 Table**  dLOCKs.This file contains ten tables labeled A–J.(XLSX)  Click here for additional data file

Genes (19): RPS5, H2AB1, ZFP30, ERVMER34-1, ZNF284, OR4X1, ZNF567, OR2M2, H3C4, OR2T1, ZNF829, ZNF627, TLR3, KRTAP19-2, OR9G4, ZNF429, ADAMTS16, GABRA3, OR4C16
Column: pone.0173723.s006.xlsx-H_AML_B_CD34-Unnamed_30
Caption: **S5 Table**  dLOCKs.This file contains ten tables labeled A–J.(XLSX)  Click here for additional data file

Genes (15): ZNF433, OR4C3, FAT1, OR4C11, ZNF285, IRX4, KRTAP19-3, FAM236A, ZNF506, ZNF835, SPANXD, OR5AR1, ZNF540, OR2AK2, H3C6
Column: pone.0173723.s006.xlsx-H_AML_B_CD34-Unnamed_33
Caption: **S5 Table**  dLOCKs.This file contains ten tables labeled A–J.(XLSX)  Click here for additional data file

Genes (12): LDOC1, OR9G1, PASD1, ZNF461, OR2L8, H2AC8, IRX2, OR4B1, ZNF569, ZNF235, ZNF8, KRTAP19-1
Column: pone.0173723.s006.xlsx-H_AML_B_CD34-Unnamed_36
Caption: **S5 Table**  dLOCKs.This file contains ten tables labeled A–J.(XLSX)  Click here for additional data file

Genes (10): H2AC7, ZNF577, TRIML2, ZNF221, ZNF793, OR5M10, ZNF439, USP29, IRX1, KRTAP19-6
Column: pone.0173723.s006.xlsx-H_AML_B_CD34-Unnamed_39
Caption: **S5 Table**  dLOCKs.This file contains ten tables labeled A–J.(XLSX)  Click here for additional data file

Genes (5): ZNF665, KRTAP19-8, ZNF225, ZNF823, ZSCAN4
Column: pone.0173723.s006.xlsx-H_AML_B_CD34-Unnamed_51
Caption: **S5 Table**  dLOCKs.This file contains ten tables labeled A–J.(XLSX)  Click here for additional data file

Genes (6): KRTAP20-3, DPRX, ZSCAN1, ZNF227, ZNF440, TMEM132C
Column: pone.0173723.s006.xlsx-H_AML_B_CD34-Unnamed_57
Caption: **S5 Table**  dLOCKs.This file contains ten tables labeled A–J.(XLSX)  Click here for additional data file

Genes (6): ZNF814, ZNF229, MAGEL2, TMEM132B, KRTAP15-1, ZNF441
Column: pone.0173723.s006.xlsx-H_AML_B_CD34-Unnamed_60
Caption: **S5 Table**  dLOCKs.This file contains ten tables labeled A–J.(XLSX)  Click here for additional data file

Genes (560): RSPO2, TLR4, ZNF782, DACH2, NRG3, GPR37, SESTD1, KHDRBS3, IL1RAPL2, SNCA, PTGFR, CNKSR2, CDH8, SORCS1, SEMA3D, FLRT2, TRIM77, CDH9, CCDC39, UGT2B28, JAKMIP2, GALNTL6, PCDH15, PLK2, ROBO2, CYP2C9, LRMDA, ATP13A1, GADL1, SEMA6D, DLG2, FSIP2, SSTR1, RBMS1, PARP8, CCDC85A, FAM13C, SLC4A7, DMD, WDR49, TSPAN19, PDE4D, KCNC2, DCDC2C, ATRNL1, KCND2, TMEM74, ZNF197, TGIF2LX, EPB41L3, ADAMTS5, CLDN1, IL15, DPYD, EPPK1, MAL2, GABRB1, SORCS3, NELL2, CA10, FAM174A, HDAC9, GPM6A, NYAP2, ARHGAP20, KLHL17, PPDPFL, IQCJ, ZNF804A, ZPLD1, HMGN5, DCDC1, EYA4, UGT8, CNTN1, PIK3C3, ZNF25, GABRA2, OR6F1, PPP1R2C, EYS, KCNN2, SLC10A2, TINAG, CNBD1, ADAM29, KCNH5, ZNF573, ZNF254, CNTN6, PPP2R3B, AGBL4, KIF2B, NETO1, DPP10, PCDH18, ROBO1, ARAP2, GRB14, FAM47B, GPC6, FTMT, DOK5, DNAH5, COX7B2, ARHGAP32, MEI4, ZNF268, VAV3, FAM110B, TMTC2, NEXMIF, RGS6, GRID2, CELF4, LRIG3, DUSP28, SLC38A11, KCTD8, KCNG2, OR5T1, CSTF2T, KCNJ2, ZNF140, TMEM117, HMGCLL1, DKK2, MICU3, MYO3A, SACK1B, CTNNA2, AFF2, DCC, SUN1, MAP2, GRXCR1, HTR1A, TJP3, ANO3, PTGS2, PPP1R2B, EOMES, GRID1, ZNF729, KIAA1217, KCNJ3, UGT2B10, PHYHIPL, UBE2E2, TMEM47, PRDM5, ADAMTS19, TAFA2, CYP7B1, ZNF736, CNTLN, AGTR2, PPP4R3C, P3H2, BNC2, UNC13C, MALRD1, MGST1, NAALADL2, OR14C36, TP63, DOK6, PXDNL, SPANXD, NKAIN3, TMTC1, COL22A1, PKIA, POTEA, ADGRA3, DTNA, KCNA4, SLC35F4, CCDC178, ATP10B, PID1, NKAIN2, CFHR2, MINAR2, PLPPR1, FOXP2, PPP1R1C, SLCO6A1, HCN1, NAV3, IMPG1, BBS9, EYA1, ZBBX, ZPBP, GALNT13, PDHA2, ZC4H2, FAT3, AR, DGKB, PCDH7, CHODL, CDH10, RARB, GLRA2, PLXDC2, NT5C1B, KCNV1, CPNE8, INSYN2A, MCTP2, POF1B, ITGBL1, PTPRN2, FSCB, C10orf90, CHL1, PAX3, PRDM9, OR13C4, PRMT6, CERKL, LAMA2, RASEF, NELL1, IFT38, SLC24A2, COL12A1, SPOCK3, MUC19, LRRN1, SPATA31D3, DYNC2H1, UNC5D, AZI2, SNX7, KITLG, NCKAP5, ZNF678, XIRP2, CWH43, ASIC5, GNAI1, CDH18, NRXN1, CDH12, MDGA2, MAEA, UGT2B15, ANGPTL5, EPHA6, GPC5, PRLR, SLC8A1, RIT2, MBL2, ASXL3, NPSR1, AGTR1, NOXA1, GUCY1A2, CASP5, COMMD10, CWC22, FIGN, CACNA2D1, MMP16, GPR149, SPANXN4, CFAP47, BANK1, FAM47A, CHMP1A, FRG1, PLD5, TRHDE, HDX, PTPRD, SLITRK2, TBX22, NECTIN3, EDIL3, PCDH11X, ADAP1, GTPBP6, ZDHHC15, COL24A1, VWC2, IL7, ADAM7, OPRM1, ZNF420, C11orf87, CLDN17, VCX3A, CCSER1, CNTNAP4, IL1RAPL1, TENM2, CPS1, GRM3, BMP5, PTPRK, CHCHD2, OR5L1, ASMTL, RALYL, CCDC171, FGF14, CDH11, ACP5, ASTN1, OR10J5, BACE2, LUZP2, KCNS3, ARHGAP42, BMP4, ZNF7, SERPINB11, RNF180, INPP4B, ZNF732, RPRM, SNTG1, OR5M8, CSMD1, EPM2A, ZNF721, ZNF804B, H3-5, USH2A, PCLO, NADK, GNAT3, ANOS1, LRRTM4, ZNF479, ZWINT, FOLH1, VGLL3, SGCZ, SLC22A31, DDIT4L, ADGRL4, SLC4A10, KCNU1, RUNX1T1, BRINP1, C12orf42, LIN7A, IMMP2L, WDR17, CNTNAP5, NRXN3, GRIA4, ZNF730, NTRK2, PRL, NR3C2, TBCD, TAFA4, CHRNA4, LGSN, CCDC200, OR4C46, ANKLE2, SEMA3A, CLEC5A, ZNF462, SPHKAP, RAB26, ADCY8, VGLL2, RGS17, RFC3, IFI44L, ESRRG, KCNK2, BAGE4, ANKS1B, GABRG1, SHOX, NAP1L2, FGFRL1, GPR174, CNTN5, THSD7A, CXorf51B, FAAH2, PLCB1, GFRAL, ACSF3, ADGRL3, MAGEC1, LRRK2, CDH6, CDK14, NRK, SBNO2, TLE1, NEGR1, ANO5, SPANXN1, COL21A1, MORN1, OR4C12, SDK1, B4GALNT4, RIMS2, EDA2R, OTOGL, ASTN2, STAC, RECQL4, CTNNA3, ZNF708, DIRAS1, MAGEB16, UGT2B4, SEC16B, TENT5A, TPK1, GABRG2, SOX3, NAP1L3, CENPW, PAK5, ADAM18, LMCD1, ZNF718, TFAP2D, DNAH14, GALNT3, NOC4L, SHISA6, KLF8, CHSY3, PEX5L, FRMPD4, ADGRB1, SLC6A14, ANKRD30A, SYNE1, LRRIQ3, OR5H15, AGMO, GUCY1A1, C6orf118, CADM2, TACR3, FEZF1, REDIC1, ZNF534, PKHD1, ZNF124, STS, ZNF385B, NOL4, ZNF699, NTPCR, NRG1, MSR1, FCER1A, MGAT4C, GREM2, SALL1, EHMT1, AKAIN1, INPP5A, CNTN3, RFX7, PDZRN4, CBLN2, GRM8, DCAF4L2, CALCRL, SLCO1B3, ABCA13, TMEM200A, GRM5, ANO4, NLGN1, SEMA3C, THSD7B, DLC1, HCRTR2, EIPR1, KHDRBS2, DAOA, KCTD1, KCNH8, MACROD2, LRRC4C, UFL1, LRP1B, EFNA5, PPP1R9A, NPR3, MAD1L1, ADGRL2, SLCO4C1, FBXL17, ZNF257, OPN5, FPGT-TNNI3K, MAGEB18, PRDM16, SEMA3E, KCTD16, IMPACT, EMCN, KLF12, PRIM2, SMIM17, TFEC, BTBD3, COL18A1, EPHA4, CFAP74, ZNF836, FGF12, LARGE1, ZNRF4, NPY2R, ARPP21, NOX4, SLITRK4, ST6GALNAC5, NDST3, KCNH7, MUC5AC, OXCT1, ESR1, PRKG1, BRINP3, GABRB2, STPG2, FBN2, VCX, DIAPH2, ONECUT1, PSPN, RIMS1, EMB, CPXCR1, MUC15, DOCK1, GABRD, ZXDA, TBX15, CDH20, SPAG16, SYT1, TPRG1, PGR, PRSS57, FRK, ZNF354A
Column: pone.0173723.s006.xlsx-I_K562_UNC0638_K562_control-Gene
Caption: **S5 Table**  dLOCKs.This file contains ten tables labeled A–J.(XLSX)  Click here for additional data file

Genes (258): EDNRB, IL7R, ZNF248, MTMR8, PPP1R3A, ADGRA3, SLC25A2, CLNK, PCDH19, SH3GL2, FMO3, DCC, PDE1A, IL1RAPL2, OR13C5, DPP10, SEMA5A, CNTN6, TMEM232, OR5H14, OR4C13, VSTM2A, MROH2B, DAW1, SPAG16, LRRIQ1, SPATA17, SPANXC, EXD3, XIRP2, ZNF354C, FBRSL1, MRPL20, ZNF626, NLGN4X, PTDSS2, CNTN1, SNTB1, DOCK1, ZNF718, NREP, SAMD3, BAGE5, ZFP14, CTNNA3, SLC66A2, GUCY1B1, RGMB, QTGAL, FAM133A, CNTN4, ZCWPW2, ZNF675, YIPF7, COLEC10, HAS2, ANO3, NDNF, TRPC6, SAMD12, RHOJ, NAALADL2, TINCR, DMRT2, BMPER, LIG4, DCDC2, NT5C1B-RDH14, DGKQ, ANKRD30B, ANK2, ZNF717, POM121L12, GPX4, SGCD, DPYD, FIBIN, KCNMA1, ZNF829, NTNG1, OR5F1, ZNF595, GHR, KLHL14, ZNF251, ST6GALNAC3, ZNF43, OR2M7, SERPINB3, UGT2B11, MUC2, STK32A, MAGEB6, DDX53, CDH15, LANCL1, GBA3, CLEC14A, PPP2R2B, FGF14, GRID2, LRRTM3, C2CD4C, NKX6-2, GALNT13, PPP2R1A, OR4A16, UNC80, GFRA1, CYP2C19, ZNF141, UNC5D, HTR1B, DNER, PWWP3B, NALF1, WDR45B, TMEM52, REG1A, OR5L2, VCX3B, NPS, NUPR2, DGKI, GARIN6, UBE2E2, PHYHIPL, FSHR, EYS, MAGEC3, F13B, GRM7, ZNF727, SLC4A10, OR8H1, IPCEF1, ST6GAL2, IGSF5, ZNF738, FAM135B, NLGN1, FSHB, OR2L13, PIRT, PLCXD1, MUC5B, NEUROD1, C8orf34, PPP3CA, PCNX2, IQUB, ZNF510, NALCN, IFIH1, PRKG1, CDX4, ATCAY, CEP128, ZNF700, ZNF253, ADAMTS1, IL1RAPL1, OR14A16, ZNF208, PLXDC2, SPANXN3, PLPPR5, ADAMTSL1, ZNF676, CSRNP3, CACNA2D1, TAFA1, GPC1, HMGCLL1, PCDH7, FAAP20, OR4C45, SULF1, CTNND2, GPC6, CXorf51A, SLC17A6, IGSF9B, IRX1, PDE10A, ZNF527, OR5M9, TGFBR2, ZNF57, ZNF891, STXBP5L, ZNF250, CPNE7, TSPEAR, ENPP2, HS6ST3, PLEKHN1, FSIP2, CDC14C, ACER1, FRG2, CPB1, TMEM117, RNF180, PTCHD4, MINAR2, KRTAP8-1, SLC5A8, SLC24A5, CFAP47, INPP4B, SLCO1C1, SLIT2, SKI, FUT9, IFI44, DNAAF5, CCDC141, NR2F1, SLITRK2, FBXL17, SGCE, APCS, C8orf48, SPON2, NOBOX, ZPBP, SATB1, DDX51, C16orf90, PRXL2B, GPC5, DIO2, MYCT1, AMY2A, MPPED2, ZNF837, WDR72, OR4A5, MAGI2, MACROD2, MTNR1B, AADAT, TLE4, SPATA31D1, SCN3A, UTRN, LPP, UGT2B17, ADGRL2, ARHGEF9, GALNTL6, FGF20, MLIP, SLC4A7, COX19, PACRG, PDGFD
Column: pone.0173723.s006.xlsx-I_K562_UNC0638_K562_control-Gene_1
Caption: **S5 Table**  dLOCKs.This file contains ten tables labeled A–J.(XLSX)  Click here for additional data file

Genes (129): FOXK2, AASS, ZNF613, SLC26A1, CDH13, KIF15, DLGAP1, PEG10, ZNF728, CTNNA3, SPANXB1, ZNF493, RESF1, CARD16, HRH4, PUDP, PCDHGA10, MDFIC, OR13C2, CTDP1, PERM1, ZNF200, ZNF33B, TNFRSF11B, ANKMY1, MAN2B1, GET4, GRIA1, MAGEE2, ZNF607, LRRC14, HAVCR1, TOX3, GNAI1, SPEF2, ACTRT2, ZNF98, OR2T6, ZNF383, ZNF670, CHRM2, ITGA4, CHRM3, SCHIP1, AGBL1, PLPP2, ZNF716, MAP10, JMJD4, ZNF454, GCG, ZNF880, MMEL1, REG1B, BICC1, SERPINB4, OR5T3, OR5D18, COBLL1, MYF5, BEND5, ERICH3, DPEP1, CALML6, ZFR2, DYNC2H1, ANKRD30BL, ZNF486, HS3ST1, BNC2, KCNQ2, RYR2, SERPINA7, UBL5, MAGEB5, BBOX1, BLID, ZFP42, LRATD1, AMY2B, PRKCZ, THOP1, APBA3, TAS2R4, ZNF735, OR5AP2, SPATA19, OR4A15, ZNF681, OR11L1, ASPM, PRKN, ZNF100, APP, NCAPG2, CBLN4, ARL4D, PARP8, NEK10, PLCXD3, MAGEC2, INHBA, TNC, GTF2F1, NEBL, NCKAP5, ZNF10, RND3, FRG2C, SPAM1, TRIM64C, ZNF385D, NALF1, AQP4, GAREM1, MAP2K6, ZNF605, GALNT9, OR10AG1, KCNIP4, UBE2J2, NOX4, PRKAR1B, OR5H1, COMMD5, ZNF737, ZNF778, HDGFL1, ZNF234
Column: pone.0173723.s006.xlsx-I_K562_UNC0638_K562_control-Gene_2
Caption: **S5 Table**  dLOCKs.This file contains ten tables labeled A–J.(XLSX)  Click here for additional data file

Genes (90): RBMS3, OR13C3, NTMT2, ODR4, NMUR2, DDI1, ZNF233, AGBL4, DKK1, ZNF273, FMN2, ADAMTS2, C6, BRSK2, PABPC1L2B, TRIM48, ZNF610, A1BG, AJAP1, CLDN8, OR2M3, ZNF521, DISC1, ZNF501, FGF14, ZNF678, RPSA2, IGSF9B, OR1C1, MC3R, BAGE3, TAS2R5, TRPM2, PIGG, BRINP2, OR5D13, OR2T12, OR4S1, CNTNAP2, SPATA33, RNF138, RAX2, PCP4, ZNF85, MYF6, C1QTNF12, TNNI3K, TBCD, ZNF34, ZNF682, ZNF382, ZNF615, VCX2, FAP, FMO4, GRM7, KCNJ16, PI15, TMEM106A, GALNT9, ZP4, HAVCR2, CARD18, SHC2, TMEM229A, CADPS2, SPTLC3, ELFN1, LRRC3B, SERPINB7, OR5T2, ZNF556, EHMT1, IRF7, PKD1, DPYSL3, WDR83, CFHR4, ISL1, ZNF174, ANKRD11, PCDHGB4, ZNF560, ZNF37A, COL20A1, EXT1, ZNF208, OR5AS1, TTC34, NOC2L
Column: pone.0173723.s006.xlsx-I_K562_UNC0638_K562_control-Gene_3
Caption: **S5 Table**  dLOCKs.This file contains ten tables labeled A–J.(XLSX)  Click here for additional data file

Genes (72): ZNF90, KRTAP7-1, SUGCT, IQCJ-SCHIP1, SPMAP2, OR2T2, CDK10, OR4C15, CFHR5, PPP2R2B, SPANXA1, TRIML2, AGRN, ZNF99, ZNF260, TMEM175, HYAL4, FMO2, PCGF3, PTN, CACNA1B, OR4X2, TOLLIP, ANO9, ZNF35, TMEM200C, TAS2R16, WDR87, MEP1B, ZNF354B, GNB1L, CHST9, ZNF431, SOX11, ZNF33A, NRSN1, ZNF84, SMC2, LRRC24, ZNF726, TRIM51, OR5M3, CAPSL, NKX1-1, TPTE, ZNF16, KRTAP10-12, FN3KRP, ZNF586, FBXL7, GNG7, DHPS, ZFR2, ZNF75A, ZNF480, ZNF222, NMRK2, RBMS3, ZNF614, ZNF679, TRAF7, OR8K3, ZNF680, OR2M5, CASP1, SPATA6, ZNF430, REG3G, FNDC10, TIMD4, RGS7, CLPP
Column: pone.0173723.s006.xlsx-I_K562_UNC0638_K562_control-Gene_4
Caption: **S5 Table**  dLOCKs.This file contains ten tables labeled A–J.(XLSX)  Click here for additional data file

Genes (55): ZNF559, POLE, PRRX1, OR2T4, TAS2R3, ZNF616, ZNF230, OR4C16, IDUA, ARHGAP39, ZFP2, ZNF91, ZNF852, SLC19A1, KRTAP21-1, OR2M4, DPP4, ZNF701, ZNF491, ZNF570, ISG15, ZNF707, OR13C8, OR5D14, ZNF138, ZNF429, TBX1, PABPC1L2A, GPATCH2, BAGE, ZNF132, OR8U3, FN3K, ZNF695, PCDHGA11, ZNF492, DAPK3, SLC35E2B, SLC49A3, ZFP82, ZNF93, ZNF517, TMEM132B, SPANXA2, DEAF1, SOX9, CYYR1, PTPRZ1, GZMM, ZNF554, MRPL54, TRIM49B, KRTAP10-11, TAS2R1, TRIML1
Column: pone.0173723.s006.xlsx-I_K562_UNC0638_K562_control-Gene_5
Caption: **S5 Table**  dLOCKs.This file contains ten tables labeled A–J.(XLSX)  Click here for additional data file

Genes (45): PRSS58, TRAPPC2B, PLA2G4A, ZNF490, LRRC3, ZNF841, CTBP1, RNF148, ZNF555, C8orf82, ZNF528, ZKSCAN7, RAB40B, PDE6B, MIER2, ZNF571, NAA60, OR2T3, CTNNA2, HRAS, ZNF107, ZNF121, CCDC166, ZNF669, NTM, KRTAP6-3, L3MBTL4, OR2L5, OR13F1, RNF212, PCDHGB3, ZNF180, DSCAM, GOLGA3, OR4C11, MATK, OR4A47, ZNF879, OR5W2, HES4, ZNF14, CDH2, OR5M1, FMO1, ALKBH7
Column: pone.0173723.s006.xlsx-I_K562_UNC0638_K562_control-Unnamed_24
Caption: **S5 Table**  dLOCKs.This file contains ten tables labeled A–J.(XLSX)  Click here for additional data file

Genes (34): OPCML, KRTAP10-10, KRTAP6-2, PCDHGA2, CASKIN1, SSU72, GRM6, ZNF101, OR9G9, PDC, PRSS37, LYPD5, ZNF566, OR2L2, ZNF317, OR4X1, ZNF418, MROH9, ZNF26, FPR3, SIPA1L2, REG3A, ATP5ME, SLC39A3, RNF133, OR2T1, OR5D16, ZNF660, ZNF623, TANGO2, ZNF724, ZNF529, OR1F1, HCN2
Column: pone.0173723.s006.xlsx-I_K562_UNC0638_K562_control-Unnamed_27
Caption: **S5 Table**  dLOCKs.This file contains ten tables labeled A–J.(XLSX)  Click here for additional data file

Genes (26): OR9G4, CEACAM20, ZNF83, PGAM5, ZNF568, TRIM58, PHRF1, CDC34, UVSSA, KRTAP12-1, MMP23B, SCRIB, SLC13A1, LDOC1, ZNF432, ZNF177, TNPO2, KRTAP6-1, PCDHGB1, ZNF502, OR9A4, OR4C3, TMEM132C, ZNF77, MYL5, ZNF497
Column: pone.0173723.s006.xlsx-I_K562_UNC0638_K562_control-Unnamed_30
Caption: **S5 Table**  dLOCKs.This file contains ten tables labeled A–J.(XLSX)  Click here for additional data file

Genes (22): OR2T8, MAPK15, MEFV, KIAA1143, TSC2, ZNF875, SSBP1, ZNF709, ZNF846, KRTAP19-2, SGTA, RPS5, KRTAP12-3, FSTL3, GORAB, OR4B1, CHFR, OR5AR1, PCDHGB7, PUSL1, ZNF506, GAK
Column: pone.0173723.s006.xlsx-I_K562_UNC0638_K562_control-Unnamed_33
Caption: **S5 Table**  dLOCKs.This file contains ten tables labeled A–J.(XLSX)  Click here for additional data file

Genes (21): PXMP2, ZNF578, CHMP2A, CPLX1, ZNF284, RASSF7, PALM, KRTAP19-3, TNFRSF18, OR9G1, PCDHGB6, KRTAP12-2, ZNF350, ZNF597, OR2M2, ZNF878, ZNF585A, DGCR8, PUF60, ZNF562, ZNF540
Column: pone.0173723.s006.xlsx-I_K562_UNC0638_K562_control-Unnamed_36
Caption: **S5 Table**  dLOCKs.This file contains ten tables labeled A–J.(XLSX)  Click here for additional data file

Genes (19): ZNF808, SDF4, SACK1H, OR5M10, ZNF835, ZNF625, CIMAP1D, OR2W3, CDHR5, ZNF569, ZNF426, ZNF816-ZNF321P, PCDHGB5, MGAM, TIGD7, RTL10, ZNF285, KRTAP19-1, ZNF649
Column: pone.0173723.s006.xlsx-I_K562_UNC0638_K562_control-Unnamed_39
Caption: **S5 Table**  dLOCKs.This file contains ten tables labeled A–J.(XLSX)  Click here for additional data file

Genes (19): MADCAM1, PLEC, ZNF585B, ZNF283, TAS2R38, ZNF263, OR2AK2, ZNF577, KRTAP12-4, NLRP12, KRTAP19-6, OR5M11, ZNF766, ZNF8, DGCR2, ZNF266, PCDHGA3, ZNF793, PKP3
Column: pone.0173723.s006.xlsx-I_K562_UNC0638_K562_control-Unnamed_42
Caption: **S5 Table**  dLOCKs.This file contains ten tables labeled A–J.(XLSX)  Click here for additional data file

Genes (14): KRTAP19-7, ZNF627, SCNN1D, OR2L8, KRTAP10-9, ZNF813, FBXL12, ZNF221, IQANK1, POLRMT, RNH1, ZFP30, ZNF790, USP29
Column: pone.0173723.s006.xlsx-I_K562_UNC0638_K562_control-Unnamed_45
Caption: **S5 Table**  dLOCKs.This file contains ten tables labeled A–J.(XLSX)  Click here for additional data file

Genes (16): GP1BB, SIGIRR, OR2L3, ZNF550, NRBP2, FBXW9, ZNF45, ZSCAN32, KRTAP10-8, OR7G1, AURKAIP1, KRTAP19-4, PCDHB13, RNF126, SIPA1L3, ZNF345
Column: pone.0173723.s006.xlsx-I_K562_UNC0638_K562_control-Unnamed_48
Caption: **S5 Table**  dLOCKs.This file contains ten tables labeled A–J.(XLSX)  Click here for additional data file

Genes (12): KRTAP10-7, OR7D2, SCT, ZNF223, PCDHB9, TPGS1, OR2C1, C22orf39, KRTAP19-5, ZNF850, ZNF433, MIB2
Column: pone.0173723.s006.xlsx-I_K562_UNC0638_K562_control-Unnamed_51
Caption: **S5 Table**  dLOCKs.This file contains ten tables labeled A–J.(XLSX)  Click here for additional data file

Paper: PMC5354391 (part 8 of 19)
